Paper: PMC4380107 (part 2 of 3)
Gene lists read by software from the paper's tables and supplementary files (Rummagene). Names were converted to human gene symbols, whatever the organism studied; row order is not kept.

Column: 13059_2015_605_MOESM1_ESM.xlsx-5-hmC_Narrow-Broad_summary-Unnamed_10
Genes (2173): BCL3, TTYH2, GPT2, PDZD2, HECTD1, PRKCH, RHOBTB3, CIITA, UHRF1, IL3RA, DIAPH2, CAPN15, RALB, TTC23, NEK7, PRDM16, NF2, SPPL2B, MID1, ST3GAL3, HNRNPLL, DCLK2, CCDC9, PLOD2, PTPN2, PPP2R5A, CNNM2, AFG3L2, IL4I1, ACTR2, USP22, ATF7IP, SORL1, LBH, ADAMTS15, BNC2, ARHGEF18, TSPAN4, LHFPL2, PELO, CBL, BAIAP2L1, TTC7A, ENTPD6, DSE, ZNF444, PPARA, HNF1A, PTBP3, AGPAT4, CCDC92, CBFA2T2, LASP1, OTUD7B, SGSM2, RAB5C, WAC, ACOX3, INPP5E, FBXW8, PRMT2, KHDRBS3, NAP1L4, ZFAND6, MAPKAP1, VASP, PCBP3, TCF4, BAG3, XPO6, UNC13A, CAB39L, MLLT3, UBE3C, RCAN1, LYRM4, IKBKB, RPA1, KBTBD11, FXR1, VCL, KCMF1, TOX, RBM39, GRIN3B, FLRT2, DMD, FMNL1, TBC1D14, PTPRG, MYO1D, BPTF, VTI1A, PGM5, SLC35F2, USP20, ADAR, TSPAN11, CRYL1, PPP1R13B, COL4A2, LIPC, ZDHHC14, SOCS6, PHF2, ZFPM1, PRPF6, EVI5L, ACO2, ZNRF3, MYO1B, PLA2G4A, PHLDB3, TRAM2, EPS15L1, LRRC1, GNPTAB, SPRING1, WDR20, EXTL3, SGSM3, INO80, TOGARAM2, PDLIM5, NUP153, APPL2, KMT2E, DTD1, JAM3, KLF3, LENG8, NUCB1, SSH1, RAI2, ZNF407, TAPBPL, FAM20C, FRMD6, PLXDC1, YEATS2, PIGU, TMEM248, ZNF521, GLI3, TMOD1, AKAP13, ASS1, PBX3, TNS1, SWAP70, MIPEP, PPFIA3, PPM1D, COLGALT1, AP3D1, ZEB2, TLK1, KCTD15, ZFYVE1, TBC1D9, ABLIM1, IRF8, FLI1, WDR27, SLC4A2, TNC, KLHL36, PLCG1, CAMK2G, EIF3B, HIPK2, THOP1, NAA60, TSNARE1, NID2, RARA, MYBPC2, SF1, PTK2B, PICALM, SLC25A29, ZFX, ARHGAP44, EP300, UIMC1, CAMK2B, CDKAL1, CHLSN, ZNF536, PTPN14, TMEM175, TRPM4, GGA1, PTH1R, MTDH, CIB4, ARMC9, SULF1, DDA1, AKAP8, AK8, MYH10, ARHGEF2, LRRC8A, ANKH, CDH11, LUC7L2, GNAI2, TMEM44, LDLR, HLF, TMEM245, RAB11FIP3, IGHMBP2, RNF216, PWWP2B, VPS35L, CACHD1, ANO2, SCD5, MORN1, ACVR1, PARVB, USP31, LAMA5, DCTD, PTPRF, TPST1, KDM4B, RSBN1L, INKA2, JADE2, BMP6, AFF1, LDB2, NMT1, MAEA, LRP1, KLHL6, NFE2L2, MOB3A, JMY, EXOC2, CREB3L1, EPHB4, ARHGEF10, TNS4, PPP2R5C, BCORL1, PDIA4, NFKB1, CRAMP1, ZNF638, EIF4E3, SYNE3, PARD6G, ATXN10, SLC15A4, BORCS8-MEF2B, ADGRB2, LRMDA, MAP2K6, MFSD12, ABL2, CTCF, SIN3A, MUC5B, RAD51B, C1orf159, ZZEF1, MAG, EHD4, ATL2, DEPTOR, CRMP1, TTC7B, PTPN1, DLG5, ARID5B, SUN1, SOBP, NDUFS4, ITGA3, NTSR1, GRM4, ZNRF2, PTPRM, PDE3A, SERINC1, USP25, AKAP17A, ANXA6, DCLK1, SLC35H1, GALNT18, XYLT1, RNF10, HAPSTR1, ENOX1, ANXA2, ZFYVE21, ARID3A, ASGR1, ERI3, CNST, GIT2, SGTA, SH3GL1, GGA3, KTN1, CPT1C, SYNGAP1, MAML3, MATN2, MOB1B, CRADD, INSR, THRB, ACKR3, CAPN1, COTL1, MCTP2, CTIF, ARRB1, SHISA5, ATG4D, ZNF592, SH3KBP1, CENPO, MLLT1, SNRK, GFRA1, RABGAP1, ABCG1, FXYD6, STK10, GPC6, RASSF3, PARVG, SH3RF3, STAG1, UBR5, PHYHIP, GNB1, NDE1, GMEB2, ESYT2, PYGB, PTGR3, CLIP1, MAP1S, MBNL1, FHL2, LURAP1L, DUSP16, PDLIM7, FAM13A, WDR6, LMTK2, TENT4A, RAB30, KDM6A, GSK3B, SPHK2, ASB13, SMOX, TRAF3IP2, LRRN2, NR2F6, ATP2A2, KMT5A, WDR1, NIN, ASXL1, CPEB3, PDGFRB, ASAP1, OSTF1, SOX5, PPP6C, VPS53, STIM1, TEAD4, SMARCC1, SMURF1, IMPA2, KLF12, SLMAP, TBCE, TECPR2, SLC2A5, CCM2, LCOR, PPP1R3B, ARF1, TLE4, FGFR2, TECR, CCDC24, DPYSL3, PDE9A, VPS9D1, GYS1, CNOT3, VAT1L, KLF6, SEMA4C, BEGAIN, SAMD11, JMJD4, GNG2, DMPK, POU2F1, RPRD2, ITSN1, USP42, CLEC16A, SOX13, RABL6, INPP5A, RGS14, MICAL2, SPTAN1, LRFN3, ATP2A3, DCUN1D3, PMM2, IRS1, MYO1F, MCU, GLG1, LLGL1, USP36, SYNM, CAMSAP2, SNX25, KCND3, RHOA, UBE2H, TMOD3, CTDSPL2, NHSL2, RBM33, PXK, BRF1, PKN3, TJP1, ARHGAP31, TNIK, CRK, TSKU, BBX, PPFIBP1, DENND5B, MYO7A, ATN1, RBFOX3, FAT1, CARD10, ITPKB, REXO1, WASF2, BICC1, KIF5B, FADS2, PDGFRL, NUMBL, MGRN1, ADA, BORCS5, PLS3, EIF4H, STK11, NFATC3, ZNRF1, POMT1, ZYX, DENND2B, BNIP3, SLC66A2, KCTD1, RBM10, SGSH, PAK4, TTC39C, NR3C2, KHDRBS1, ATP2B4, ERBB2, SEMA6D, UBXN6, PWP2, SLC27A1, TENT4B, PTPN23, FLNC, SNX27, NOS3, NSG1, PPP3CA, PPFIA1, PLEKHA5, CABLES2, RPS6KA2, GLIPR2, AJAP1, LAMC1, RNF150, TG, PAX8, WNT5B, TMEM123, PARD3, CSRP1, HERC2, GSE1, AHCTF1, TNK2, FHL1, ADAMTSL2, ST3GAL1, CNOT4, NSMF, GALNS, ARHGAP21, MBTPS1, TNFRSF25, SLC37A1, TIMM44, USP47, RUBCN, CNN3, TMEM266, MBD2, ASB1, PUSL1, GALM, ITGB2, TNFRSF1B, CLPTM1L, WDR37, SPTB, DAPK3, TGFBI, B4GALT5, KATNIP, ZBTB7A, PACS2, EEF1A2, FOXO3, UBE2F, CEP68, TNKS, VAC14, UPF1, DENND3, EMP2, ABHD17C, COL4A1, PDS5B, PPP6R1, KMT5B, MBNL2, SPSB1, ATXN2, CDC73, GNAI3, CELSR1, SAMD5, FAM53B, RCL1, NUDT3, IQSEC1, DAAM2, HSF2BP, CYGB, TCF7L1, MAP3K20, RNF11, PANX1, KATNAL1, BACH1, TAFA5, NSD2, PTPN9, FAM168B, AACS, UBE2J2, ZMYM4, MCPH1, IL10RB, CNP, DISC1, KAT2B, WAPL, OAF, SMAD1, ZNF148, CD82, NRP2, ARHGAP18, GDI2, LDLRAD3, GNB1L, ASXL2, CSF2RA, CORO7, SFI1, AFDN, UBE2V1, TMEM181, BCL7A, TSPAN5, ERBIN, PCBP2, TOM1, ARHGAP5, HCN2, SRGAP3, LAMC3, PLCB1, METRNL, TGFBR1, SFSWAP, FGGY, CTDP1, VAPB, SMARCA2, HUNK, POLR2A, FAM174B, LDB3, ZMYND8, RASGRF1, MAP3K5, TAB1, PPM1F, PDLIM3, SEMA6B, KIAA0513, PBX1, ATG16L2, KIF1B, FLNB, SLCO4A1, PPIL2, ATP2C2, KLF9, SEMA3F, PRKCQ, EFNB2, NLGN4X, CACUL1, LDLRAD2, RAB11B, ITCH, FMNL2, PPP2CA, NCK1, ROCK1, USP35, THBS1, ARK2C, ITGA11, STX8, PIEZO2, LONP1, ASMTL, MASP2, SLC8A2, RSF1, YY1, ABLIM2, TRABD, GAK, HM13, BTBD7, FBN1, LOXL4, ACSL3, MSI2, PER2, RAP1B, NPEPPS, BAZ1B, ADD3, JAZF1, CACNA1C, YWHAG, MTMR3, PRDM2, C3, FBXO34, ILF3, COX10, COG1, CDC42BPA, BRD3, ADAM12, RSU1, VEGFA, STAT3, ARAF, ASB7, BFSP2, WWOX, ZBTB47, RXRA, BID, MED24, TSC22D1, PHACTR2, NID1, USP3, MAP2K7, TPD52L2, SLC38A12, EHMT1, ZFAND3, FIBCD1, IGF1R, TECPR1, PPP1CC, MTRFR, GAS2L1, MAP3K14, FOXJ3, DPP6, FARS2, EPHB3, RASA3, EVL, SPRED2, VAPA, SDC2, TLE1, PLCD3, MPRIP, CIZ1, ZHX2, FNIP1, ADAMTS17, ZNF462, CRIM1, ZBTB10, JDP2, SRGAP1, ATXN7, ZMIZ2, DOCK6, VAV2, COL5A3, LSM4, AMZ1, BOC, ZNF598, LAMA4, MED13L, DDX6, SLC12A7, MED27, ARHGAP26, PECAM1, RBMS1, KIF13B, LHPP, DCAKD, CAPZA2, BACE2, RALY, SIK3, TNRC6C, P2RY8, GALNT2, PPP6R2, PAPOLA, PTK7, EXD3, R3HDM4, AXL, PRPF8, TMCC1, RASGEF1C, WARS1, SS18L1, SYNPO2, RNF213, DIDO1, XPO1, PSPC1, TET1, TRIOBP, SPOP, NTM, RARG, CDC42SE2, KCNAB2, TNRC6A, ETS2, PTK2, PRKCA, TMEM131L, CEP170B, FAM222A, WDR45B, ANXA4, TULP4, DHX30, CSNK1A1, PDE7B, LTBP1, ADAP1, VWF, SFRP1, KANK1, WLS, MIDEAS, PPP4R3A, CAMTA2, CARS2, STARD10, TMTC2, NCALD, RAB20, ASPSCR1, SETD3, LYN, PCSK5, SFT2D1, ANP32A, AAK1, MKLN1, LTBP4, UBE2W, PELI2, VIPR2, MEF2D, POMK, STAT5B, IGSF9B, SORBS2, UST, MAP1B, BPHL, TBC1D10A, DGKG, TNFRSF19, CREB1, IRF2, FOSL2, FGFRL1, KPNA1, TIAM1, TLN1, PUDP, TMTC1, PTBP1, NSUN6, LCP2, MAPK1, TRAPPC12, JMJD7-PLA2G4B, ARL8B, ZNF618, CD247, BICRA, STX7, DLG1, OGT, MED13, RBM6, CPA5, RAD23B, RAB6A, DNAAF5, ZNF395, LAPTM5, CLTC, PRKAR2B, ZNF652, PLPP3, TIPE1, CREBRF, SLC8B1, RAB12, MOB3B, NELFA, RNH1, QKI, LDLRAP1, IQCE, JMJD1C, CCDC12, RBM25, BRD4, MEGF8, ZNF608, SCARA5, TMEM131, SMS, SENP6, STK32C, PPP1R12A, SPINT2, CLIP2, POLR1A, TRPS1, PWWP2A, NTN4, RAB8B, RTN4R, RNPEPL1, BAIAP3, ADGRL3, ECHDC2, YAP1, NELFB, CARD11, ADGRD1, GMDS, GRK5, GFPT2, ZC3H7B, SSU72, SLTM, YPEL2, CAP2, GPBP1, SMARCA4, ETS1, ATP11A, RAI14, ELN, NECTIN1, HIPK3, ATP6V0D1, MAP4, CASK, POGZ, ALPK2, FIGN, RGS9, PDPK1, NR3C1, NKD1, RARB, CCDC57, ANKFY1, YWHAZ, ENAH, NWD1, TRERF1, DNAJC17, DEAF1, PRKD2, CHST11, FUT8, FAM131A, ZCCHC24, MBOAT1, FLNA, NAV2, RHEB, SMTN, ZNF710, UCKL1, PLCG2, EEIG1, GSPT1, MXRA7, BCL2L11, DYNC1H1, WNK1, CMSS1, GRAP2, TP53BP2, URGCP, GRK2, CAPZB, GPC1, CDK17, HNRNPM, PIK3CD, SMYD3, JUP, HTT, CPNE1, CLCN4, SUFU, RYBP, PRICKLE1, SMAD6, NUDT5, PXN, MYH9, MICOS10, RALGPS1, UNC93B1, SERPINB6, DPYSL2, TBC1D22A, PPP3R1, MLPH, DNMBP, WIPF1, ACSL1, GOLPH3, GNE, RAPGEF3, ZMYM2, CUL4A, ETV6, MAP3K3, SLC2A1, ACACB, STIMATE, FRYL, GPR137B, STAU1, SIL1, FRMD4A, CNNM3, CARHSP1, ERC1, OGFOD3, SLC43A2, HNRNPAB, POLR2B, SEMA4B, TESC, STK39, GRK3, SIRPA, CARS1, PTPN12, DNAH17, STT3B, RTN4RL1, TYW1, RPS6KA5, IL17D, ABTB1, COL6A2, VWA2, GAB1, SBF2, ABHD2, GTF2E2, MYH7B, CHFR, GAREM1, MEF2C, MKRN2, GAS6, MYO18A, SYDE1, NRXN2, ERICH1, PITPNC1, ROR1, DTX4, CUBN, RFTN1, APPBP2, BTBD9, GAB2, TMEM164, TTLL11, LMCD1, EBF1, CACNA1I, SMCHD1, LCLAT1, PLEKHG2, KIAA0232, SLC9D1, VPS37C, EVA1C, RAB7A, PTPRN2, CYSTM1, ADGRB1, FRS2, SP3, KLHL25, SLC12A8, TXNRD2, ELAVL1, ARHGAP17, GNA14, ANKRD11, CORO1C, PPARGC1B, ANO1, SCNN1B, SPAG9, MACROH2A2, RYR1, PANK2, MYOF, ARHGEF12, IQSEC2, N4BP1, CTNND1, SMTNL2, DYNLRB1, COL16A1, APOL3, TK1, SPTLC2, BRD9, IGFBP5, PIAS4, LPP, DESI2, ABCA2, SH3D19, TAOK1, CAMK2D, PFKP, MEIS1, RBPMS2, SIDT2, SEMA5A, CHD7, ARK2N, DAG1, ZSWIM4, HIVEP2, APP, ARID1A, BMPR2, PRUNE2, TAF4, PTPRU, PAK2, IQGAP2, ANKRD27, ARAP1, MACROD1, PCMTD1, HIVEP1, BASP1, DRAM1, ZBTB46, GPR173, MXD4, GTF2I, MECP2, DOP1B, TAB2, SORBS3, PAIP2, DOT1L, PFKL, HS1BP3, CDK13, WDFY1, UBAP1, PLEKHM2, FAM120B, NCKAP1, RBPJ, TRAF7, GOLM1, RTEL1, TRAK1, DOCK9, DIPK1A, SAFB2, THRAP3, SIPA1, ACVR1B, AP1B1, POLR3E, SLC75A1, CCND2, SHROOM2, FRMD8, CORO1B, IL16, MAN1A1, PACS1, ARHGAP35, LPAR1, LARP1, PAFAH1B1, CYS1, MAP7D1, CDC42EP4, N4BP2L1, PRICKLE2, SGMS1, RHOBTB1, LRPAP1, PRKG1, JARID2, SZRD1, DHRS3, FBXO31, FAM20A, YTHDF3, YWHAQ, MAPKAPK2, LARGE1, TBC1D16, GRAMD1A, MED26, GRB2, DLG4, CYB5A, KPNA6, PCGF2, EIF3A, SESN1, MAN1C1, GGA2, GPBP1L1, SMC5, UBTD2, ZC3H3, POLR2C, TBKBP1, SON, AP1M1, MAML2, STARD3, SPMIP3, ACTN1, STUM, YWHAE, CLN8, BCL2L13, ZNF362, WDR25, RNF220, FAM120AOS, AP2A1, RHOJ, GREM2, TPCN1, HIBCH, TOM1L2, EDAR, COL5A1, UBE2K, NSMCE1, NCOA2, WDR86, B4GALT1, ADCY5, QTGAL, RPTOR, NAPA, ARHGEF17, MKNK2, SERINC5, FAM234A, FZR1, EVC, MINDY2, PHLDB1, CHSY1, DOCK10, MSN, PTTG1IP, APC2, CDC42BPB, CMTM4, MVB12B, ASAP2, SYN3, NUFIP2, ADGRL1, ADIPOR2, CUL1, ECPAS, PARD3B, WNT9A, WWC3, NRP1, USP48, FNDC3B, SAMD4A, APBB1, HGS, CDYL, TMCC3, REEP1, KDM2A, PLXDC2, GNAO1, ARF4, COL1A1, MAFK, UBXN7, ROR2, PJA2, MUC6, SELENON, CTNS, ADD1, HDAC5, TLK2, HS3ST3A1, ACSS1, KDELR3, AIG1, SLCO2B1, LRCH3, PALLD, SP1, BCL9, EWSR1, ZBED4, THADA, FOXP4, CHD5, UNC5B, FLCN, CD37, GRIN2D, CADM1, RBBP4, SNTB1, GFOD1, EPB41L2, GPC4, UBTD1, RBMS3, ARHGAP45, RBMS2, HIP1, BICD2, EHBP1, AVL9, KCNB1, CAP1, RUNX1T1, SPECC1L, AKAP8L, COL27A1, NDRG1, SEC31A, LFNG, TEAD1, CSNK1E, GALNT11, CTDSPL, MTMR12, MTCH1, CLINT1, NOL8, MUS81, ARL15, CCAR2, IRAK2, ZC3H12A, PLIN3, SORBS1, USP10, USP9X, TMEM184B, CACNA1G, ZMIZ1, APBA2, ITPR2, TCF7L2, BIRC6, NPLOC4, NSD3, CABIN1, MYOCD, SHC2, KITLG, TOP1, TANC1, TMEM94, NAB2, PHF12, NACC2, DNAJC5, TBCD, RAB2A, BRI3, FDFT1, ADAMTS10, MLLT10, ELF1, CCDC6, RHOQ, SLC20A2, RAPH1, ANKS1A, PIAS1, FBXL14, PTBP2, CAMK1D, PTDSS1, WDR81, SAP30BP, MAP3K11, COL23A1, ZBTB16, LMNB2, ZMYND11, RHOBTB2, RERG, COL6A3, GALNT7, CNOT12, LARP4B, TBXAS1, FBXL20, ANXA11, EPN1, CCBE1, UBE4B, WBP1L, HCFC1, CDC14B, DRC8, BANP, EIF4B, AGO2, TCF12, TP73, TNFSF12, GNAQ, WIPF2, TNPO1, GNG7, ABTB2, MAP4K3, MN1, POLRMT, STOX2, PDIA5, SOS1, SCAF11, RCOR1, LAPTM4B, RALBP1, CRTC1, IGF2BP2, SLC8A1, VMP1, SLC1A7, SLC9A8, GFRA2, YTHDF2, ITPKC, SMOC2, EGFR, FRY, PKD1L2, CDS2, EEF1D, MTURN, DNM2, ALPL, MPHOSPH8, MUC4, MINK1, FCHSD2, KAT6B, FBLN5, ANKDD1A, LITAF, HK2, CNTNAP1, MICALL2, IFT54, SPIN1, ABCA1, GATAD2A, CHID1, MCC, GRIP2, BOP1, IRAG1, ZBTB20, DAPK1, BCOR, SAFB, AHDC1, AP1G1, SEMA3A, ANTXR2, MEIS2, CSPG4, EPC1, VPS26C, NUMA1, SREBF2, CTNNA1, KIF1A, SHROOM3, CYP21A2, DGCR2, SCUBE1, RAB8A, SQOR, CAMTA1, ITGA9, GDPD5, KCNMA1, PPM1H, SCRIB, NOL4L, ARSB, MED15, NBEAL2, C1orf198, PDS5A, PPP2R1A, SIPA1L2, MAPK14, TEX2, SLC22A12, ZEB1, LAMP1, ZC3H18, GSG1L, KIF26B, ACTR3, ZNF609, RAB40B, ARGLU1, CNDP2, RALA, SIK2, COA1, JADE1, SDCCAG8, CYP26B1, RANBP9, TSC2, TRAPPC10, GNAS, SSBP2, DHRSX, NOL10, SLC5A10, TBCA, KLHL17, RER1, DUSP22, TNRC6B, COA8, SLC71A1, BMP1, AGRN, EGLN1, MPZL1, RGMA, PCNT, NCLN, CAMK2A, ILRUN, MOB2, UBE2O, TEAD3, SEC24D, FAM222B, HERC1, TMPRSS9, SF3B1, RBFOX2, TMCC2, SORCS2, ZCCHC2, OGDH, SKIL, STXBP6, PLEKHG3, COL9A3, SELENOW, DIP2B, ALDH2, ANKRD10, CREBBP, SH3PXD2A, ACSF3, SEMA5B, STAG3, CAPN10, ST8SIA1, RILPL1, EHD2, WNT4, PIK3R2, ARHGEF10L, RAB40C, NOD1, RAP1GAP2, CLASP1, NFIC, MARK3, PRKCE, ACAP3, RAC1, PRR12, THAP3, CNOT2, PHRF1, PLXNC1, WTAP, DYNC2I1, STARD8, PIP5K1C, PPM1B, MYO10, SLC12A3, CTNNBIP1, DCUN1D2, FBXW11, CLCF1, SFMBT1, WFS1, ADAMTS14, KLF16, SUN2, PIK3C2B, KCNT1, FBXL7, CNKSR3, GTF3C1, TIMP2, ZNF827, SH2B3, TELO2, KCTD10, ARID4B, LYST, CNN2, RNF152, THBS2, CSTPP1, ADRM1, WNK2, SLC37A3, ARIH1, TYK2, MYO15B, EEF2, FAM117A, TUBGCP2, NCOA3, SRCAP, RAP1GAP, HAAO, NTAN1, NDUFA10, AGAP1, HSD17B2, SLC23A2, IDH2, REV3L, CCNJL, SMG6, ARID1B, KIF13A, MNT, NSMCE2, CHCHD6, KCNK3, LHFPL6, CCDC102A, PGPEP1, MYO1E, ZBTB17, DLC1, PDGFC, NHS, TRIM2, NFIA, FNBP4, CXXC1, KLHDC4, SPATS2L, NPAS2, KLF7, CHMP4B, PRRX2, GTF3A, RIMKLB, DYSF, SF3A2, DOCK1, ELOVL5, PDSS1, HNRNPF, UBQLN1, GIT1, SIPA1L3, ADAMTSL1, BABAM2, DCUN1D4, HRH1, CDK11B, EMILIN2, ZNF787, ESPNL, SLC9A3, CTTN, MB21D2, TRAF2, MRC2, PFKFB3, RYK, SSBP3, DIP2A, TMEM51, ELF4, ATG7, CPNE2, CFDP1, SERTAD2, NBL1, CYTH1, INPPL1, RAB35, PRRC2A, TPPP, CHD6, TTYH3, FN1, RET, FANCC, SETD2, JAG1, RASD2, ELFN2, MLXIP, SLC66A3, SIGIRR, SNTB2, NEDD4L, TPD52, OBSCN, HECA, EPHB2, SKI, PTGS1, OGA, LTBP2, RAI1, RAVER2, CSK, SCAF8, H6PD, GNA12, RAB10, TMED10, NOSIP, SPEN, CBLB, ZNF438, NOTCH1, LATS2, SMURF2, ARHGAP12, UBE2D2, SYTL3, CHCHD3, SARDH, MAD1L1, MAPK8IP3, DLGAP1, MLLT6, PRDM8, AFF3, EHD1, LRP6, ITPR3, FGD4, ATXN1, SHB, ZBTB34, CDK5RAP2, RGL1, XRCC3, GTPBP1, BCAS4, DENND2A, EXT1, PNPLA7, TMPRSS2, SNED1, CERK, UVSSA, MYO9B, ZDHHC7, PPP5C, FAM110B, PLEKHG6, COG7, ADGRL2, NISCH, CYBC1, EIF3H, BDKRB2, PCDH7, LSM14A, NTN1, PPP1R9B, CAPN5, LRRFIP1, IL6ST, GCNT2, UNC5C, SLC25A37, EZR, SMAD3, ATP8B1, MAPKBP1, PPCDC, KLC1, HOOK3, ZFYVE28, TRIB1, GRAMD2B, PODXL, PFDN1, ANTXR1, TSHZ2, STAG2, B4GALNT3, DOCK11, ANXA13, ITGA6, MAGI1, LAMB4, IGF2R, EPN2, IL4R, NFIB, STRN3, TUBGCP6, ADARB1, TPCN2, BMAL1, ATP6V1C2, SEMA6A, PLXNA4, UBR4, CSNK1G2, PLB1, PAGR1, PLEKHO2, CD9, EPHA4, NUMB, TRIB2, LRRFIP2, RPRD1B, NOS1AP, AKT2, ORAI2, ACTN4, ARHGEF26, METTL16, GATAD2B, ANKRD12, PPP1CB, DPP9, MTREX, CCDC3, DCAF5, BSG, RASSF8, MAP3K4, LETM1, QSOX1, ST3GAL4, BMERB1, AGAP3, SELENOO, STRN4, ATXN7L1, PDCD6, KMT2C, PRIMA1, UBE2N, MIB2, RBM19, SMCO4, RMC1, MANBAL, RNF111, IDO2, TSHZ1, EDIL3, SETD6, HS3ST3B1, SASH1, CALD1, SPRED1, AKAP1, PLEKHG4B, SPNS3, SEMA4D, UGCG, MTHFD1L, NRIP1, RNF4, TRIM44, PALD1, TRIP12, LIMA1, AXIN1, ACAP2, SAMD8, RERE, UBE2D3, CDK6, FASN, FOXP1, RAB11FIP5, TCF3, INPP4A, PHC3, PPTC7, MSL2, ASH1L, PRKX, ITGB4, CCDC127, GARRE1, DAZAP1, FAM167A, MAP3K1, TENT5C, SETBP1, GTF2F2, TRIM33, ARHGAP10, PLXNA2, NR2C2, XXYLT1, RASSF4, ARHGEF16, USP7, WWC2, DACH1, TSPAN16, MTHFR, USPL1, PRKCD, STK35, KCNN3, ARID2, OSBPL2, OLFM1, IP6K1, TRIM8, COQ8A, NEO1, EPC2, CTSB, LIFR, SGCD, PML, LRSAM1, ADAMTS8, CNNM4, U2AF2, TBC1D1, BRSK2, UBAC2, TM9SF2, SH3BP4, EP400, SRCIN1, NPHP4, SNX29, CPNE5, NEURL1, ZBTB7B, GPR107, FOXO1, TET3, TKT, TLE3, CIC, BMPR1A, ROCK2, SHANK2, ADAMTS9, SH3RF1, JPH2, EEF2K, SLX4IP, TMEM11, GNA11, DGCR8, BCL11B, NT5DC3, RNF168, ITPR1, SULT2B1, PDE8A, ELL, HDAC4, PPP2R5E, CTNNB1, PPP1R12C, PEMT, USP12, PLXNB1, POR, MICAL3, LUC7L3, EEA1, SEC14L1, UBAC1, PLEKHA6, TFEB, DDX39A, SLC51B, FBXO32, FERMT2, TAPT1, FLYWCH1, MAN2B2, MAP4K4, RFX1, TRIO, CASZ1, PLCL2, RTN4, UMODL1, ADNP, IP6K2, RNF38, TRRAP, BCL2L1, CBX7, TBL1XR1, MPND, TBC1D2B, WNT7B, SOCS5, TSPAN2, UXS1, MEF2A, TSPAN18, CAMSAP1, SLC25A26, LRRK1, DOCK5, APCDD1L, BCL11A, LMOD1, CHST12, ATP6V0E1, PTPRK, TBC1D24, AUTS2, IRS2, CEMIP, BAIAP2, GNB4, FBXL18, EIF4E, AOPEP, CUL3, PHLPP1, ABCC6, CACNA1H, MARF1, ANKRD13B, ABL1, HELZ, VSTM2L, TTC39B, NOP14, CYTH4, ARMC7, SLCO3A1, SURF4, CORO2B, MGAT4A, SCAF4, FBXL19, ST3GAL2, VASH1, SIPA1L1, DDR2, CA12, SLC24A3, TTLL5, PRR5L, CREB3L2, CAPZA1, SFMBT2, PKNOX2, HEG1, BCL2, STX1A, SMAD7, ATF7, SPTBN4, SULF2, PRPF40B, PPP2CB, DAAM1, ARHGEF7, GNPTG, AIMP2, ULK1, LGMN, SDF4, BLCAP, UBE2V2, KLF13, SNX30, ABCA4, ZBTB4, GUK1, BCAS3, TGFB2, GTF2IRD1, TSHZ3, TFDP1, PTEN, MSH6, WWTR1, MAPRE2, DNAJC3, HS6ST1, MDFI, PCCA, UCK2, CAB39, CARM1, PPP6R3, MTUS1, PROSER2, GSR, PPFIBP2, PHF21A, PRDM10, SPG7, MINDY3, THSD4, STK40, AHNAK, COMMD1, TIAM2, NIBAN2, DAGLB, GATD3, COL13A1, GALNT17, HOXB3, KCTD5, TRIM25, TMEM120B, LRIG3, KDM1B, PTCH1, PTGES3, TNS2, UVRAG, ZNF292, FMN2, STAT5A, REV1, CDKL1, EFCC1, MARK4

Column: 13059_2015_605_MOESM1_ESM.xlsx-5-hmC_Narrow-Broad_summary-Unnamed_11
Genes (193): PDIA6, YIPF2, CORO6, SNAP47, EPHA1, SH3KBP1, JADE1, DDX17, TAB1, GGA1, VAMP1, VGLL4, ATF5, DISC1, LYRM1, NCBP1, ACADVL, HSPG2, EIF2AK1, ITSN1, CDC123, CACNA1G, C19orf25, IFT140, CLSTN1, TNFRSF10B, LRIG1, NT5C, RET, MTIF3, ELAC2, POLR2E, ANO8, ITGB1BP1, PPP2R1B, USP34, ITGA1, WNT5B, TPSG1, FKRP, CLCN2, CAMK1D, CAPN12, SYNC, TMEM80, PISD, ATG9B, FAM120A, OGDH, ZDHHC12, MPRIP, ARFRP1, AIFM2, JAK1, MVB12B, KIF24, PIGF, PPM1B, TRMT2A, ILF3, CDK11A, TEAD2, NR3C1, LENG1, TRPC4AP, RHOF, MYH11, TNXB, SLC23A2, POLR3H, FANCA, PEMT, RAD51B, ASB7, KRI1, ABHD12, UNKL, NSD2, BAZ2A, DNAJC11, SLC26A11, DOK4, RTN4, MOCS1, STAT6, CHRNE, GBA2, TMEM184A, ARFGAP2, ADCY3, SLC6A9, MVP, PLPP1, TFB1M, ANO6, LIMD2, INTS11, NR2C2AP, SEMA6D, ZFYVE19, ARHGEF7, SPTBN5, BIN3, TMEM120A, TAX1BP3, AP4S1, FUZ, HEXD, PEDS1-UBE2V1, ANTXR1, ASMT, ARVCF, PKD1, MPEG1, TNFSF12-TNFSF13, AKT3, FBXO11, PCDH7, TXNDC5, RAB3D, MATR3, IRAG1, STX18, BMP1, INPP4A, NDUFAF3, YPEL1, LRP2BP, ZNF511, TPD52, SMIM19, NPC1, NOC2L, RAF1, NRP2, CASKIN1, PEX10, ALKBH4, MRTFA, CAPN10, HACL2, LMTK1, GPR27, SNX29, PHYKPL, GRAP, FLII, SOX5, TSR3, UCK1, RUNX1T1, DYNC2I2, ABI1, MAP3K12, SLC23A1, GAB2, ABL2, CASKIN2, APBB1, SYN1, PHOX2A, KATNAL1, TNK2, NKIRAS2, VCF1, TMEM259, SREBF1, RAB1A, SON, EFEMP2, TCFL5, SBF1, B3GALNT2, LRRN2, FMNL3, PLEKHG5, CNOT1, IGFBP7, SFMBT1, TP53I11, IPPK, FLYWCH1, WDR20, MRPS25, SP3, SORBS2, AHRR, LENG9, TIMM13, STARD5, ACTMAP, RASL12, DNM1

Column: 13059_2015_605_MOESM1_ESM.xlsx-methChange_summary-Unnamed_1
Genes (1018): BRINP2, FEZF2, SLC9A1, TCF21, FMNL1, KCNQ5, LRRC4, KCNJ6, FOXF1, LRP1B, NLGN4X, PTPRZ1, AGAP1, SLIT3, NKX6-2, EPHX3, H1-1, HCN4, MCHR1, RARRES2, GDNF, NEUROD1, PAX7, ADCY4, DAB1, UCHL1, SULT4A1, EGFL6, EVC, CPT1C, CD226, ZNF471, ZFP42, PCDH11X, GSC, SOX14, CPLX2, CLDN16, CACNA1A, SIPA1, WNK3, EPHA7, RBP1, LDOC1, ADCYAP1, FASLG, LEP, DRD1, KCNB2, ADARB2, ZNF329, CIDEA, FZD2, IGSF21, CHL1, NRG1, GFPT2, OGFR, TBXT, CDH8, LRAT, OTX2, PGLYRP1, DCAF12L1, CYP1B1, PRKAR1B, SH3GL3, MFNG, GATA4, DYDC1, GFRA1, DMRT1, CALCR, H2AC15, AJAP1, GBGT1, TP53TG3, IRX4, EHD3, KCNK13, CDH22, ADCYAP1R1, GOT2, CYP2E1, GRIN2A, ST3GAL6, PDE1C, GPR143, KCNIP1, ADAMTS1, CELA3A, OTP, VSTM2L, CNRIP1, ZNF606, HOXC11, PCDH17, SARM1, GPC2, PTPRT, AQP1, SCARF2, STAR, SCTR, NRSN1, UNC5C, PITX2, NEUROG3, RXFP3, BIN2, GRP, NAP1L2, GNAS, GPR75, FBXO39, LMX1B, LPA, KHDRBS2, HOXA2, TACR3, BDNF, RYR2, CA3, SORCS3, ADAMTS19, MGAT5B, DOCK3, APC, FBLN2, NTSR2, SLC32A1, ZNF655, ZNF667, CD27, ZNF134, ZNF570, TRPC6, CPZ, HOXD12, TP73, SNCA, TAC1, ZNF354C, ZNF660, CFAP100, H4C6, PCDHAC2, CYP4B1, ADCY1, NPR2, C9orf78, FOXF2, CDH12, PHF21B, BARHL2, SLC35G2, VGF, TM6SF1, ECHDC3, CLIC6, CMTM2, KCNT2, ZNF135, KCNAB3, KCNA4, SERPINE1, OSMR, WNT10A, DKK2, ANTXR1, PHLDA3, ZNF677, LHX5, CLSTN2, COL4A1, LRFN5, OVOL1, PCDHB1, HAND2, TONSL, ARX, COL23A1, DCUN1D1, OR2L13, ZBTB8A, PTH2R, TRIM69, NTRK3, NEUROD4, PMP22, KCNIP2, DGKI, ST6GALNAC2, ZSCAN18, UTF1, PODN, SPATA25, S1PR3, HLA-G, LBX1, KRT7, KCNC4, NFE2L1, FAM20A, ACTA1, SLC4A11, GPR101, B4GALT1, ADAMTSL3, PIK3CD, TUBB8, CHODL, TMEM255A, DAAM2, DRC2, FAM163A, VWC2, IL1RAPL2, CTSZ, DMRTA1, GLI3, VAX2, BMS1, SIT1, NKAIN4, MTMR9, BARHL1, HELZ2, ANGPTL2, HOXD9, COX7A1, LAMA1, CRB2, ADAP1, GCM2, STAC, UNC80, RASGRF1, SDC2, LTC4S, ENPEP, CDH9, HOXA6, KCNA5, TFPI2, TRPC4, ACOT4, NDRG2, TNFAIP8, VCAN, GRIK2, ZBTB7B, CCDC8, RSPO2, RTL8C, FLI1, GSDME, SPAG6, GAL3ST3, MYF5, RTEL1, TCL1A, ALDH1A2, FGF3, MEGF11, JAM3, MRPL22, CDH13, ECRG4, GRIK3, CNMD, MSRB3, SOX17, ADCY8, THBS4, CRISP2, ALX4, GPR35, ADTRP, TEKT2, ATP8A2, NETO1, SLC22A16, PTPRO, CRMP1, CASR, COLEC12, KCNA1, EPHA10, LRPAP1, IL17RC, WFDC9, SPOCK1, MEST, NRCAM, ALPL, PCDHGB7, CARTPT, BCAT1, SOX21, ATP10A, PKP1, DCHS1, CRH, LRRC3B, SPAG17, NEU4, ALK, DSE, ADAMTS5, MME, NXNL2, SLC6A15, LHCGR, TEKT1, BCAN, HNF4G, VEGFC, SHC3, SLC6A2, FGF23, CBLN2, SIX6, AK5, SHANK2, NPAS4, SOX3, TRIM22, IRF4, KIFC3, GPR26, CSMD3, PPM1E, SLC35F3, MCF2L2, LCAT, RPRM, IGFBP5, GRIA4, NKX3-2, SALL1, PTEN, SIM1, CD34, GPRASP1, PPP1R3C, DLX5, MDFI, SFRP1, PTGFR, CCNA1, TRH, ADAMTS3, POU4F2, WT1, IGF2, TRIM17, GUCY1A1, HCN1, AKR1C2, H2BC3, IFFO1, PDE4DIP, CRISPLD1, B3GNT6, SLITRK2, NTSR1, CDKN2B, POU4F3, FBN1, FOXL1, FGF8, ZFP41, MTNR1B, KDR, GUCY2D, ADRA1A, NEUROG1, DDR2, GPT, MEPCE, PTF1A, PEG3, HTR1E, LRP2, FADS2, DOK5, FBN2, SOX1, CSMD1, VAV3, ZNF625, AKAP10, BTG4, HTR7, PDPN, DZIP1, SCGB3A1, GABBR2, ZNF256, B3GAT2, SNCB, GNAO1, ZIM2, FKBP1B, TCEAL2, DYNLT5, GLRB, HCRTR2, PDE4C, SYN2, GDF7, POPDC1, RAB37, KLHL28, ZNF331, GABRA1, KCNK9, NGF, TBX4, BASP1, KCNS2, LOXL3, GRIA3, SLITRK4, CHRDL2, GRIK1, SYNPO, PDE4B, NPY, OPCML, MLNR, ZNF454, HSPA1A, FBRS, KCNJ9, FGF2, ZCCHC12, SPSB4, RSPO3, ACSL6, SSBP3, VSX1, NPY2R, RIC3, ITGA4, BEND5, CTSK, LMX1A, PTPRN, GLRA3, EBF1, PRLHR, SLITRK5, FLNA, ADCY2, TJP2, PCDHGA12, ADHFE1, MGAT1, SEC31B, GPR83, NID2, MAP4K1, DRD5, QKI, PTX3, OLIG3, ZNF132, SMCR8, MRGPRF, EDNRB, DHDDS, RBM24, TMEM130, PCDHB8, B3GALNT1, FSTL5, GPR180, PDGFD, CYP26C1, DAW1, EYA4, GRIA2, NPR3, AEBP1, BAALC, HHEX, INPP5B, COL11A1, H3C11, CHAD, RSPO1, ABCC8, PPP1R16B, AGTR1, CAMK4, NELL2, KANK2, COL1A2, INA, HS3ST2, SYCP1, SNAP91, PKIA, CDKN2A, OPRM1, CFAP418, WDR17, KCNC2, PRUNE2, SOX2, GPRASP2, CYGB, TCF15, PAQR9, SLC2A14, PCDH8, ONECUT1, NOS1, ATP2A1, UGT3A2, NNAT, EVC2, CCDC181, REM1, RCN3, KLHL40, LGI4, ST6GALNAC5, TTYH1, GATA5, CLXN, DOCK2, RORC, GRM7, FLRT2, ACOT12, TRPM3, RNF152, FOXC2, EDIL3, CDH2, ZNF560, ELMO1, ZIC1, LY86, GSTM2, ANKRD45, DPYS, DPYSL4, SLC16A12, CNTNAP3, STRN4, SYT10, MCHR2, GPR6, GHSR, SLA2, SYT6, JAM2, JPH3, ACTN2, ACTL6B, TUBB6, NPBWR1, CSPG4, THY1, FIGN, WHRN, NEFM, TWIST1, ZNF549, RASSF2, VILL, CNTN1, GABRG2, SST, ATP1B2, ESX1, SEMA7A, MSC, CCDC178, NCAM1, VSTM4, CD40, PEG10, HOXA5, SNAP25, ADCY9, SLIT2, BNC1, GALNT14, PRKCB, HHIP, TNFRSF10C, SYT2, ZDHHC15, CLIP4, CKB, RB1, GMEB2, SCUBE1, TNMD, SYNGR3, RASL10A, HOXC10, TERT, SSTR2, GNB4, ZNF85, PCDH11Y, PYGO1, OTOP1, TWSG1, CHRM2, HS3ST3A1, FIBCD1, C6orf118, DACH2, ZSCAN12, KLF8, ZNF177, GPM6A, TLX3, NELL1, PREX2, SFRP2, CNTNAP2, PPFIA2, PHOX2A, PTPRR, ISYNA1, ADD2, ADAMTS18, NPAS1, RAB31, GAS2, DGKG, PCDHGB4, KCTD8, BSN, PLD5, KCNH7, TMEM25, AQP5, SLC17A6, CUX2, SLAMF8, CDO1, PAQR7, RSPH9, PENK, MACROH2A1, FGF10, ELOVL2, ZNF415, QRFPR, PNCK, IRS4, PTGIS, SLC13A5, CPXM2, NR0B1, PCDHAC1, BRSK2, HBQ1, ELAVL3, CIDEB, GPR88, FAM222A, CFAP46, FERD3L, USP54, ZNF540, ALDH1L1, WRAP73, BNIP3, BRINP3, CYTL1, DPM1, AR, GDF10, ADRA2B, HOXC9, EFEMP1, ATP8B2, FGD2, GPX7, COL12A1, TUSC3, KCNK10, POU3F1, NDN, CRYGD, SOX5, ARHGEF7, NOVA1, CHST1, SALL4, THBD, CBS, ZC3H7A, COL15A1, WNT2, SOX7, MAMDC2, CIZ1, CTSF, NAP1L3, FUT9, TSR1, B3GAT1, TNFSF4, SLC5A7, DRD4, KCNA3, RELN, CELSR3, PROKR2, GNE, ELOVL4, GPR183, TBX5, DAB2IP, MYOD1, ARMC3, ARIH1, MAL, AKR1B1, SRD5A2, NAV1, TMEM106A, DCC, POU3F3, SYNDIG1, TMEM204, ST8SIA2, SYNGR1, VIM, STMN2, FOXD4L4, CD19, RAB11FIP4, DNAI1, DPYSL5, SLC8A3, RHOT2, RERG, GALR2, SALL3, PROM2, GRID2, MSX1, NPTX2, ZFP82, CNKSR2, ZEB2, CCK, FRMPD4, SLC6A3, PABPC5, CLEC3B, TAFA4, GABRA3, FBLIM1, RPS6KA2, CHST10, DGKZ, BOLL, GPC6, ST8SIA4, PCDH7, UCN, CDK20, NMBR, TCERG1L, MKX, ZNF804A, NDRG4, ASF1A, COL5A1, ZNF671, PSAT1, ABR, KLHL34, ERBB4, SCRT1, CD8A, PTPRM, GPR135, TRHDE, CRHR2, SLC26A5, SYT9, TNFRSF8, ZNF304, ADRA2C, KCNA6, MAFB, STK33, EPO, GDAP1L1, UGT3A1, PCDHB12, GALR1, NAALAD2, GLUD2, DLK1, CLDN11, TLL1, ICAM4, NKX2-5, STK32B, NCAM2, LYPD5, LIMD2, CTF1, MAGEE2, MMP16, DTX1, ZNF264, MOS, SSTR4, S100A5, SLC27A6, RAB8A, C16orf54, CBLN4, COX7A2, BEX1, FLT4, TCF7L1, SLITRK1, RXRG, AKAP12, ALDH1A3, KLHL1, ITPKB, MYO3A, MCAM, TRPC5, ADAMTS2, TMEM59L, ECEL1, KIF5A, FGF4, EPHA5, VIPR2, ODAD2, KCNQ2, SOX11, PRDM14, KCNB1, PLPPR4, SLC6A7, CHRFAM7A, TSPYL5, ZNF43, HPSE2, GJD2, NR2E1, PRDM12, ST8SIA5, ITGA8, MAGED4, SLC22A2, ZNF285, RAB6A, MATN4, PCDH9, PLEKHA6, PCDHGC4, TCF4, CHFR, AMPH, OPRK1, RAX, ZNF154, TRPC3, TM9SF4, GLT1D1, EBF3, SLC6A5, PLCB1, GALNT17, PAK5, ADAMTSL1, PDE6A, PRKX, RAC3, GATA2, SLC18A2, ST6GALNAC4, DNM3, IRAK3, CCDC88A, VSX2, SASH3, STAC2, TMEFF2, HTR1B, CNNM1, PEX5L, GLDC, ASTN1, CHAT, ELF1, AFF2, SYNE1, MGAT3, CFAP91, ASTN2, FOXE1, SLC46A2, FLT3, SLC67A1, GAD2, EMX2, HTR2C, SLC18A3, SULT1A3, FAM43B, LRRN2, FZD10, SPART, RBM10, RBMXL2, ZFP37, TBX20, RUNX3, PXDN, EFS, GUCY1A2, VMO1, PXDC1, FXYD2, KNL1, EMILIN3, FOXD3, SPARC, TAMALIN, COL8A1, TAFA2, EOMES, SMOC1, FGF12, ANKMY1, NTF3, SNX11, FGF5, SLC5A8, PDE8B, SGCD, CMTM3, EGFR, NSG1, ZIC3, MAGI2, HTR5A, OTOP3, HPRT1, MAB21L2, POU3F4, ZNF460, NEFH, MOXD1, KLF11, MICU3, FOXB1, CPNE5, TBX21, KCNG1, GRM6, CIART, HSD17B14, RAB34, CHST2, WIF1, FOXG1, CCDC106, KCNQ1, CD248, GAS7, PPM1M, GPR12, WASF3, GPR27, CHRDL1, SOCS3, GSX1, NALCN, TSC22D3, SORCS1, ETNK2, FAM107A, NUMBL, NKX2-2, CXXC1, ADAM12, FAIM2, LY6H, GRM3, TEK, HSF4, IGFBP3, NBPF3, H2AC14, PDE10A, ESR1, HYDIN, RPL39L, LTF, FOXD4L1, IZUMO1, ZNF71, ALKAL1, RFTN1
